Gene lists read by software from the paper's tables and supplementary files (Rummagene). Names were converted to human gene symbols, whatever the organism studied; row order is not kept.

Genes (13): ANGPTL4 CCL4 CD40 H6PD HSF4 IFNG IL10 IL18 IL6 MAPK9 RPL4 S100A1 TLR4
Column: pone.0171414.s001.xlsx-Sheet1-Gene
Caption: RT-qPCR analysis was completed for 22 target genes and 2 reference genes, listed in **S1 Table**  Primers used for validation of RNA-seq results.Forward and reverse primer sequences used with Fluidigm to validate RNA-sequencing results.(XLSX)  Click here for additional data file

Paper: PMC5293231
